Paper: PMC12398015
Source: Rummagene, which extracts columns of genes from supplementary tables. Genes are given as human symbols even where the study used another organism, and not in the table's order.

Column: 12951_2025_Article_3668.nxml-Table_4-Gene
Genes (12): GAPDH, IFIH1, IL10, IL13, IL2, IL4, IL5, MX1, OASL, TLR3, TLR7, USP18
